Source: Rummagene, which extracts columns of genes from supplementary tables. Genes are given as human symbols even where the study used another organism, and not in the table's order.

Genes (10): FMR1, YBX1, PABPC1, EWSR1, G3BP2, MOV10, CAPRIN1, MEIOC, UPF1, PTBP1
Column: nihpp-2023.01.23.525146v1.nxml--Protein
Caption: other interactors were highly expressed in pachytene spermatocytes, including PABPC1, CAPRIN1, YBX1 and UPF1 (**Table 1**)  Expression pattern of YTHDC2 protein binding partners in spermatocytesMEIOCPABPC1FMR1CAPRIN1PTBP1EWSR1MOV10YBX1G3BP2UPF1

Paper: PMC9900820
